Paper: PMC12843746
Source: Rummagene, which extracts columns of genes from supplementary tables. Genes are given as human symbols even where the study used another organism, and not in the table's order.

Column: metabolites-16-00018.nxml-Table_1-Channel
Genes (6): TRPA1 TRPM4 TRPM5 TRPM8 TRPV1 TRPV4
